Source: Rummagene, which extracts columns of genes from supplementary tables. Genes are given as human symbols even where the study used another organism, and not in the table's order.

Genes (5): BAG6 C6orf47 CLIC1 GPANK1 PRB3
Column: abc-106-05-0389.nxml--Men
Caption: G1G2G3G4G5G6Women

Paper: PMC4914003
